Paper: PMC12828929
Source: Rummagene, which extracts columns of genes from supplementary tables. Genes are given as human symbols even where the study used another organism, and not in the table's order.

Column: 40001_2025_Article_3688.nxml-Table_1-Gene
Genes (7): BACE2, CCR7, CERS4, CXCL8, GAPDH, ITGA5, MEI1
